Paper: PMC11960549
Source: Rummagene, which extracts columns of genes from supplementary tables. Genes are given as human symbols even where the study used another organism, and not in the table's order.

Column: mmc7.xlsx-Sheet1-Unnamed_9
Genes (21): AUTS2, CAMK1D, CD6, CRIP1, DENND1A, EBF1, EIF2AK1, FANCA, FUT8, GPR158, MYO3B, PCLO, PDE1B, RAD51B, SMC6, SOBP, TBC1D1, TBL1XR1, UGT2A3, XIRP2, ZFYVE27

Column: mmc8.xlsx-Sheet1-Supplementary_Table_7_Previously_reported_genes_involved_in_adaptation_to_high_altitude_in_Tibetans_and_other_highlanders_related_to_Figure_1_and_STAR_Methods
Genes (1515): AAAS, AAMP, ABCA13, ABCC4, ABCD4, ABHD4, ABHD5, ABI2, ABL1, ABTB2, ACACA, ACKR1, ACO2, ACOT1, ACSS2, ACTG1, ACTMAP, ACTN1, ACTRT2, ACVR1B, ACVRL1, ADAM11, ADAM12, ADAMTS17, ADAMTS6, ADAMTS9, ADCY1, ADCY5, ADGRF4, ADGRV1, ADH4, ADH5, ADH6, ADH7, ADM2, ADNP, ADORA1, ADPRH, ADRA1B, ADSL, AFG2A, AFTPH, AGAP3, AGBL4, AGO1, AGO3, AGO4, AGPAT3, AGPAT4, AGPS, AIMP2, AK3, AKAP7, AKT3, ALG10B, ALG2, ALK, ALMS1, ALX4, AMHR2, AMIGO1, AMPD2, AMY2A, ANGPTL1, ANGPTL4, ANK2, ANK3, ANKAR, ANKRD10, ANKRD13B, ANKRD44, ANKS1B, ANO10, ANO3, ANP32D, ANXA5, AP2A2, APBA2, APC, API5, APLNR, APOL1, APOL2, APOL3, APOL4, ARAP2, ARF5, ARFGEF1, ARHGAP21, ARHGAP28, ARHGAP31, ARHGAP42, ARHGEF16, ARID1B, ARID3A, ARL15, ARL3, ARL5A, ARL6IP6, ARMC3, ARNT, ARPC1A, ARPC2, ARSG, AS3MT, ASAP2, ASB10, ASB8, ASF1A, ASH1L, ASNSD1, ASTN2, ATF7, ATL3, ATOX1, ATP13A3, ATP5MF, ATP6V0D2, ATP6V1E2, ATP6V1G3, ATPSCKMT, ATRIP, ATRNL1, ATXN1, ATXN7L2, AUTS2, AZIN1, B3GAT2, B4GALNT3, B4GALT5, BABAM2, BACE2, BACH1, BAG4, BAHCC1, BARX1, BBIP1, BBS7, BBS9, BBX, BCAS4, BCL2, BCL2L14, BCL7A, BDH2, BEND7, BICDL1, BIRC6, BLID, BLMH, BLOC1S2, BMP5, BMPR1B, BMPR2, BORCS7, BRD2, BRMS1, BSND, BTN2A2, BTN3A1, BTN3A2, C10orf95, C11orf87, C12orf56, C1QTNF7, C1orf116, C1orf21, C2orf81, C4BPA, C4BPB, C5, C5orf22, CA4, CACNA1C, CACNA1E, CACNA1I, CACNB4, CACNG8, CACTIN, CADM3, CADPS, CADPS2, CALD1, CALHM5, CALHM6, CALM2, CALY, CAMK1D, CAMK2A, CAMK2D, CAMKMT, CAPS, CARF, CARS2, CASR, CASS4, CATIP, CATSPERD, CBLL2, CBX5, CC2D2B, CCDC134, CCDC138, CCDC148, CCDC152, CCDC184, CCDC191, CCDC43, CCDC51, CCDC60, CCDC74B, CCDC77, CCL25, CCNA2, CCNC, CCNJ, CCSER1, CCT5, CD28, CD2AP, CD320, CD3E, CD6, CD74, CD80, CDC123, CDCA7, CDH13, CDH18, CDH23, CDH9, CDIP1, CDRT15, CDYL, CELF5, CELSR1, CENPE, CENPM, CENPP, CEP250, CEP350, CERS4, CFAP251, CFC1, CFH, CFHR1, CFHR4, CHD2, CHID1, CHLSN, CHMP4C, CHRDL2, CHRNA6, CHRNB3, CHSY3, CHUK, CIB2, CIC, CIPC, CIT, CLCN3, CLCN7, CLIC4, CLINT1, CLK2, CLTCL1, CLXN, CLYBL, CMBL, CNBD1, CNBD2, CNFN, CNIH3, CNNM1, CNNM2, CNOT12, CNPY4, CNR1, CNST, CNTF, CNTNAP2, COL18A1, COL21A1, COL2A1, COL4A4, COL4A5, COL7A1, COPS5, COPS9, COQ8B, CORO6, CORO7, COX10, COX19, CPA6, CPD, CPEB1, CPEB2, CPED1, CPN1, CPSF4, CRAMP1, CRAT, CRB1, CRIP1, CRIPT, CRTAC1, CSDC2, CSF2RB, CSF3, CSMD1, CSPP1, CSTF1, CTDSP1, CTNNA1, CTNNA3, CUBN, CUEDC2, CUL3, CWF19L1, CXCL17, CXCL2, CXCL3, CXCL5, CXCR5, CYB561D1, CYP17A1, CYP20A1, CYP2D7, CYP2E1, CYTH3, DAB1, DBF4B, DBNDD1, DCAF4, DCDC2C, DCP2, DDRGK1, DDX19B, DENND1A, DEPDC1B, DEPDC7, DESI1, DGCR2, DGKG, DGKK, DHRS3, DHRS7B, DHTKD1, DHX35, DIPK2B, DISC1, DLG2, DLGAP2, DMAC1, DMP1, DMXL2, DNAH5, DNAH8, DNAJA3, DNAJB5, DNAJB7, DNAJC10, DNAJC18, DNALI1, DOCK5, DOHH, DPF3, DPM1, DPP6, DPPA2, DPPA4, DRC4, DRD3, DROSHA, DSCAML1, DSEL, DUOX1, DUOX2, DUOXA1, DUOXA2, DUS3L, DUSP11, DUX4, DYRK2, DYSF, EAF2, EBAG9, EBF1, ECHS1, ECSCR, EDAR, EDEM1, EDN1, EDNRA, EDNRB, EFCAB11, EFCAB12, EFCAB5, EFEMP1, EFL1, EFNA5, EGLN1, EGR2, EHBP1L1, EIF2AK1, EIF4E, EIF6, ELAVL4, ELMO1, ELN, EME2, ENDOU, ENOPH1, ENTPD1, ENTR1, ENTREP1, ENTREP3, ENY2, EP300, EPAS1, EPB41L1, EPB41L2, EPC2, EPDR1, EPHA6, EPHB6, EPO, ERBB2, ERF, ERG, ERGIC3, ERH, ERICH3, ERLIN1, ESRP2, ESRRG, ESS2, ETNK1, ETV5, EXOC4, EXOC8, EXOSC9, EXT2, EXTL3, FAAP100, FAM117B, FAM124B, FAM162B, FAM163A, FAM171A1, FAM180B, FAM184A, FAM209B, FAM3B, FAM3C, FAM9C, FANCA, FANCG, FARS2, FASTKD1, FBN3, FBXL15, FBXL2, FBXO31, FBXW12, FCAMR, FCER1A, FCGR2A, FDCSP, FDPS, FGD6, FGF10, FGF18, FGR, FHIP1A, FHIT, FKBP1C, FLI1, FMN2, FMNL2, FOXA2, FOXJ3, FOXN3, FOXP1, FRAS1, FRG2B, FRMD4B, FRMPD2, FSAF1, FSCN2, FSCN3, FSHR, FSIP1, FSTL1, FSTL5, FUOM, FUT3, FUT5, FUT8, FXYD6, FZR1, G3BP1, GAB1, GAB2, GABRA1, GABRA3, GABRP, GABRR1, GALNT13, GALNT14, GALNT16, GALNT17, GALNT7, GALNT9, GAPVD1, GAREM1, GATD3, GBA1, GBF1, GBX1, GCC1, GCC2, GCH1, GCN1, GCNT2, GDF5, GDPD1, GEN1, GFRA4, GHDC, GIMAP8, GIPC3, GLRA1, GLT8D1, GLYAT, GLYCTK, GMIP, GNA14, GNAI3, GNAT2, GNL2, GNL3, GNPAT, GNRH1, GOLGA6L10, GOLGA6L9, GOPC, GPBAR1, GPER1, GPN1, GPR135, GPR158, GPR61, GPR84, GPR85, GPX7, GREM2, GRID2, GRM5, GRM7, GRSF1, GSC2, GSDMB, GSG1L, GSK3A, GUCY1B1, GUSB, GYS2, H1-8, H3C3, H3C8, H4C2, H4C8, HADHA, HAGH, HAVCR1, HBB, HBD, HBE1, HBG1, HBG2, HCAR2, HCN3, HEATR4, HEATR6, HERPUD2, HFE, HIF1AN, HIRA, HIVEP2, HLA-B, HLA-DMA, HLA-DMB, HLA-DOA, HLA-DQA1, HLA-DQB1, HLA-DRB1, HLA-DRB5, HLA-G, HMBOX1, HMG20B, HMGA2, HMGB2, HMGCS1, HMGN3, HMGXB4, HMOX2, HNF4G, HNRNPR, HOXC4, HOXC6, HPD, HS3ST5, HSBP1, HSD11B1, HSDL2, HSF5, HSPA5, HSPB8, HYOU1, IARS1, IBSP, ICA1L, IDH3G, IDNK, IER5L, IFI27L1, IFNLR1, IFRD1, IFT122, IFT140, IFT70A, IGFALS, IGSF22, IL11, IL12B, IL17A, IL1A, IL1B, IL22RA1, ILDR1, IMMP2L, IMP4, IMPA1, ING1, INPP5E, INTS9, IQCB1, IRAK1, IRX4, ISX, ITCH, ITGB8, ITGBL1, ITPKC, ITPRID1, ITSN1, JADE2, JAG2, JARID2, JKAMP, KALRN, KANK3, KCMF1, KCNAB1, KCNE3, KCNIP1, KCNIP4, KCNMA1, KCNS3, KCNT2, KCTD12, KCTD9, KDM4A, KDM5A, KEL, KHDRBS2, KIAA0319L, KIAA1217, KIAA1958, KIF13B, KIF5C, KITLG, KLF12, KLF6, KLF7, KLF9, KLHL28, KLLN, KPNA5, KRABD3, KRTAP21-2, KRTCAP2, L1CAM, L3HYPDH, L3MBTL2, LAMA1, LBR, LCLAT1, LDHA, LDHB, LEKR1, LGALS12, LGR4, LHFPL4, LIMK2, LIMS1, LIN28B, LINGO2, LIPE, LMBR1L, LNPEP, LPAR2, LPP, LRCH1, LRIG1, LRP1B, LRP6, LRRC20, LRRC3B, LRRC4, LRRC55, LRRC61, LRRN2, LRRTM2, LSMEM1, LUZP2, LYLDT1, LYPD6, MACC1, MACROD2, MAD1L1, MAGEA10, MAGI1, MAL2, MALRD1, MAMDC2, MANEA, MANSC1, MAP1LC3B, MAP2K5, MAP3K12, MAP3K7CL, MAPK8IP3, MAPRE2, MARCHF1, MARCHF11, MARCHF2, MARF1, MATR3, MAX, MB, MBD4, MBL2, MBNL1, MBOAT2, MCC, MCEE, MCFD2, MCHR1, MCM9, MCTP2, MCUR1, MDH1B, MDM4, MEAF6, MECP2, MEGF8, MEP1B, MEPE, METAP1, MFN2, MFSD12, MGAT1, MICA, MICAL3, MICB, MIGA1, MIIP, MKRN2, MLC1, MLLT3, MLYCD, MMP24, MMUT, MOB1B, MORC1, MOV10L1, MOXD1, MPHOSPH10, MRM3, MRPL23, MRPS34, MRTFA, MTG1, MTHFR, MTMR4, MTX1, MUC1, MUC22, MYBL1, MYH11, MYH16, MYO1E, MYO3B, MYOF, MZT2B, NAA10, NAALADL2, NAGA, NAGLU, NAIF1, NALCN, NANOS1, NAT8, NAXD, NBAS, NBEAL1, NCBP2, NCDN, NCF4, NCMAP, NDE1, NDST4, NDUFA10, NDUFA11, NDUFA7, NDUFB4, NDUFB8, NEB, NECAB2, NEK4, NEK7, NEK9, NELL1, NEUROD2, NF2, NFAM1, NFAT5, NFE2, NFIC, NFKB2, NIFK, NINJ2, NKAIN2, NKD1, NMB, NME3, NME8, NMRAL1, NOB1, NOL8, NOTCH1, NOX3, NOX4, NPFF, NPFFR1, NPLOC4, NPM1, NQO1, NREP, NRF1, NSRP1, NT5DC2, NUAK1, NUBP2, NUDT3, NUDT5, NUDT6, NUMBL, NXF2, NXNL2, OAS1, OAS3, OGN, OPCML, OPN5, OR10AD1, OR10J1, OR10J5, OR10Q1, OR10R2, OR10X1, OR10Z1, OR11A1, OR12D2, OR13H1, OR4C5, OR51B2, OR51B4, OR51B5, OR51B6, OR51I1, OR51I2, OR51M1, OR51Q1, OR52B6, OR52D1, OR52H1, OR5B17, OR5B3, OR6B2, OR6B3, OR6Y1, OR9Q1, ORMDL1, OSBPL6, OSGEPL1, OSGIN1, OTOL1, OTOS, OTX1, PACC1, PACRG, PAFAH1B3, PAG1, PAIP2, PAIP2B, PAK2, PALLD, PANX2, PAOX, PAPOLG, PAPPA, PAPSS1, PARD3B, PARD6B, PARP1, PATZ1, PAX2, PAX4, PAX7, PBRM1, PBX3, PBX4, PCBP2, PCDH15, PCDH7, PCLO, PCSK5, PDCD10, PDCD4, PDE11A, PDE1B, PDE3B, PDE4B, PDE4D, PDE7B, PDGFRB, PDXP, PEDS1, PEDS1-UBE2V1, PEX7, PF4, PFKFB2, PFKFB4, PFKM, PGAP3, PGD, PHACTR1, PHETA1, PHETA2, PHF19, PHF20, PHF5A, PHOSPHO1, PIGF, PIGO, PIGZ, PIK3C2B, PIK3CB, PIK3R1, PIP5K1C, PKD2, PKD2L1, PKHD1, PKHD1L1, PKLR, PLA1A, PLB1, PLCB4, PLCE1, PLXNB1, PLXND1, PM20D2, PMM1, PMP2, PMPCA, PMS1, PMS2, PNCK, PNKD, PNMT, PNRC1, POC1A, POGLUT1, POLR3A, POLR3H, POU2AF2, POU2AF3, POU6F2, PPA1, PPARA, PPARG, PPBP, PPM1E, PPM1H, PPP1R14C, PPP1R1B, PPP1R2B, PRAP1, PRDM11, PRDM13, PRDM16, PRDM2, PRDM4, PRDM7, PRELID2, PRG2, PRG3, PRIM2, PRKAB1, PRKCE, PRKCG, PRMT3, PRMT7, PROCR, PRPF40A, PRR11, PRR13, PRR19, PRR22, PRRG4, PRSS1, PRSS2, PSD, PSMA8, PSMD9, PSME2, PTCHD4, PTEN, PTGIS, PTPA, PTPDC1, PTPN18, PTPN5, PTPRC, PTPRD, PTPRF, PTPRK, PTX3, PTX4, PUS7L, PWP1, PWP2, PXYLP1, PZP, QRFP, QSER1, QTMAN, QTRT2, R3HCC1L, RAB11B, RAB11FIP2, RAB20, RAB31, RAB35, RAB38, RAB40B, RAB4A, RAB6C, RABEPK, RAD51B, RALGPS2, RANBP17, RANBP2, RANGAP1, RAP1A, RAPGEF2, RAPH1, RARB, RARRES2, RASA1, RASSF10, RASSF2, RBFA, RBFOX1, RBKS, RBM25, RBMS2, RBX1, RCAN1, RCAN3, RDH12, REEP5, REL, REPIN1, RFLNB, RFX3, RFX7, RGMA, RHO, RHOB, RHOF, RHOQ, RILPL2, RIOX1, RIPOR2, RIT2, RNF10, RNF114, RNF144A, RNF169, RNF180, RNF182, RNF185, RNF43, RPGRIP1L, RPL34, RPL39L, RPL8, RPP40, RPRM, RPS17, RPS24, RPS28, RPS6KA1, RRAS2, RSPH4A, RSPO1, RSU1, RTF2, RTN1, RTN4RL2, RTP1, RUFY3, RUNX3, RUSC1, RWDD1, RXFP1, RYBP, SACK1C, SACK1D, SALL4, SAMD4A, SAMD5, SANBR, SAP30, SAR1A, SATB1, SBF2, SBNO2, SC5D, SCAMP3, SCAND1, SCD, SCEL, SCIN, SCML4, SCRG1, SCUBE1, SDK1, SEC16A, SEC31B, SEC61A2, SELENOO, SENP1, SENP2, SENP5, SEPHS1, SEPSECS, SEPTIN3, SERINC5, SERPINI1, SERTAD2, SETD1B, SETD5, SFI1, SFRP4, SFXN2, SGIP1, SGK3, SGSM3, SH2B3, SH2D7, SHC4, SHCBP1L, SHISA5, SHISA8, SHISAL1, SHOC2, SIL1, SKOR1, SKOR2, SLC10A5, SLC11A1, SLC12A4, SLC15A2, SLC17A1, SLC17A4, SLC23A1, SLC24A3, SLC25A1, SLC25A17, SLC25A25, SLC25A26, SLC28A3, SLC37A4, SLC39A9, SLC43A3, SLC4A10, SLC4A1AP, SLC4A4, SLC52A3, SLC6A13, SLC6A4, SLC6A5, SLC7A6, SLC7A6OS, SLC8A1, SLC9A8, SLC9B2, SLIT2, SLIT3, SLITRK1, SLITRK6, SMAD1, SMAP1, SMARCA2, SMC5, SMC6, SMG8, SMIM43, SMPD3, SMPD4, SMUG1, SMURF1, SNAI1, SNAPC4, SND1, SNIP1, SNU13, SOBP, SOCS5, SOFU1, SORD, SORL1, SOX5, SOX6, SP1, SP110, SP7, SPAG16, SPARC, SPATA2, SPATA31G1, SPCS1, SPIN1, SPON1, SPP1, SPRN, SPRTN, SPSB3, SPTA1, SPTLC1, SPTY2D1, SRD5A2, SREBF2, SRGAP3, SRP19, SRRM4, SRSF12, SSH2, SSRP1, ST13, ST3GAL3, ST6GAL1, ST7, STAB1, STAMBP, STARD13, STARD3, STAT3, STAT5A, STING1, STOML2, STPG2, STPG4, STUM, STXBP3, STXBP5L, SULT1C2, SULT1C3, SULT1C4, SUMO3, SUPT3H, SUPT7L, SUPV3L1, SUSD5, SV2B, SYCE1, SYMPK, SYPL2, SYT1, SYT10, SYT16, TAF1L, TAF4B, TARBP2, TARS3, TBC1D1, TBC1D14, TBC1D2B, TBC1D5, TBK1, TBL1XR1, TBX3, TBXA2R, TCAP, TCEA3, TCF4, TCF7L2, TEAD1, TECRL, TEF, TEKTIP1, TELO2, TENM2, TEX14, TEX9, TFAP2E, TGFBR3, THBS1, THBS3, THBS4, THUMPD3, TIMD4, TIMM21, TIMMDC1, TIPARP, TKTL2, TLCD3A, TLL1, TLX3, TMA16, TMA7, TMBIM1, TMEM106C, TMEM116, TMEM120B, TMEM132C, TMEM145, TMEM182, TMEM184C, TMEM204, TMEM215, TMEM247, TMEM25, TMEM260, TMEM39A, TMEM63C, TMEM86A, TMIGD1, TMSB4X, TNFRSF13C, TNFRSF18, TNFRSF4, TNRC6B, TOB2, TOR1AIP1, TOR1AIP2, TOX2, TP53BP1, TPRKB, TPSAB1, TRABD, TRAF1, TRAPPC10, TREX1, TRIM34, TRIM37, TRIM42, TRIM46, TRIM49B, TRIM52, TRIM6, TRIM6-TRIM34, TRIM67, TRIM8, TRPC3, TRPC6, TRPV5, TRPV6, TSC22D2, TSEN2, TSN, TSNAX, TSPAN4, TSPAN9, TSSK2, TTC17, TTC27, TTC7A, TTC8, TTLL3, TUBA1B, TUBA1C, TUBA3E, TUBGCP6, TUT4, UBAC1, UBALD1, UBAP2, UBE2D2, UBE2G2, UBE2R2, UBE2V1, UBLCP1, UBP1, UBQLN3, UBQLNL, UCN2, UGT2A3, ULBP3, UNC5C, UNKL, UPK2, UPP2, UQCC1, UQCC5, USH2A, USP2, USP38, USP40, USP42, UTRN, VBP1, VCP, VCPIP1, VEGFC, VEPH1, VEZT, VGLL4, VIL1, VKORC1L1, VMA22, VMAC, VPS11, VPS13D, VPS53, VSIR, VSNL1, VSX2, VWDE, WARS1, WBP1L, WBP2NL, WDFY1, WDPCP, WDR12, WDR49, WDR72, WDR91, WIPI1, WNK2, WNT16, WNT7A, WNT8B, WWOX, WWP2, XDH, XIRP2, XPNPEP3, XPR1, YOD1, YTHDC2, ZBTB20, ZBTB22, ZBTB35, ZBTB4, ZBTB49, ZC3H11A, ZC3H12C, ZC3H7B, ZCCHC14, ZDHHC22, ZEB2, ZFAND1, ZFAND2A, ZFHX3, ZFP91, ZFYVE1, ZFYVE27, ZMYM4, ZMYND12, ZNF160, ZNF251, ZNF34, ZNF37A, ZNF385A, ZNF436, ZNF467, ZNF512, ZNF592, ZNF618, ZNF638, ZNF652, ZNF7, ZNF775, ZNF800, ZNF827, ZNF862, ZPBP, ZUP1
